Paper: PMC8631581
Source: Rummagene, which extracts columns of genes from supplementary tables. Genes are given as human symbols even where the study used another organism, and not in the table's order.

Column: v1.xml-Table_1-Gene
Genes (5): PTGS1 APP MPDZ SCN1A ACE2
